Paper: PMC13662949
Source: Rummagene, which extracts columns of genes from supplementary tables. Genes are given as human symbols even where the study used another organism, and not in the table's order.

Column: ab-260208-Supplementary-13.pdf-0-gene
Genes (34): KDELR3, FKBP7, COL9A2, COL1A1, CFAP46, CCN4, HSD17B2, TECRL, VCAN, TMEM26, KCNG2, COL3A1, SH2B2, ADAMTS15, SPARC, COL1A2, CYFIP2, LRRC15, PPEF1, FNDC1, RCN1, MYBL1, COL11A1, COL6A3, PCBD1, ST6GALNAC5, CRTAC1, TNC, C1QTNF8, CD180, DRD5, KLHL6, COL5A1, CARMIL2

Column: ab-260208-Supplementary-13.pdf-1-LOC119718408
Genes (39): COL1A2, KLHL34, SASH3, PDZK1IP1, HSD17B2, TNFRSF13B, TECRL, CTHRC1, KCNG2, COL6A3, FKBP7, CD22, PPEF1, MINDY4B, ADAM12, CKAP4, GPR18, RCN1, ABHD8, SPARC, COL6A1, FNDC1, COL5A2, COL1A1, CARD9, COL9A2, IGSF10, CD180, GMPR, GPX7, SERPINH1, LUM, TMEM26, KDELR3, ADAMTS2, P4HA3, ADAMTS15, C1QTNF8, SGIP1

Column: ab-260208-Supplementary-13.pdf-2-SH2B2
Genes (48): PTX3, CRTAC1, PPEF1, CD22, WDFY4, VCAN, ST6GALNAC5, TECRL, LPXN, KLHL6, COL6A3, COL11A1, KLHL34, CFAP46, SH2B2, IL33R, IRAG2, KCNG2, DNAH1, PCBD1, TMEM45A, TNC, RUNX3, CARD9, P4HA3, ADAMTS15, FKBP10, ELN, ADAM12, ARHGAP9, MZB1, SERPINH1, RCN1, LUM, SPARC, CYFIP2, FNDC1, SASH3, CCL26, C1QC, HSD17B2, CDH6, IL21R, COL1A1, CKAP4, GHRH, TMEM26, MINDY4B

Column: ab-260208-Supplementary-13.pdf-3-LOC101802072
Genes (18): KCNG2, FBLIM1, LPXN, CARMIL2, POU2AF1, MYBL1, PPEF1, FKBP10, HSD17B2, PTX3, COL9A2, IGSF10, TRAF3IP3, CST7, ADAMTS15, GCM1, P4HA3, ABHD8
